Source: Rummagene, which extracts columns of genes from supplementary tables. Genes are given as human symbols even where the study used another organism, and not in the table's order.

Genes (7): CD38 CD40 CD74 DKK1 IL6 NCAM1 SDC1
Column: oncotarget-08-34001.nxml--Target
Caption: is continuously evolving due to the development of new mAbs, especially CD38 and PD1 [4**6**]  Monoclonal antibodies being evaluated in multiple myelomaCD38CD74CD138B-cell activating factorIL6CD40DKK1Activin receptor ligand trapCD56PD1CD274 (PD-L1)

Paper: PMC5464929
